Source: Rummagene, which extracts columns of genes from supplementary tables. Genes are given as human symbols even where the study used another organism, and not in the table's order.

Genes (138): KRT9, TXN, ZFP30, ATP5PD, GCC2, NBEAL1, SCD, ATIC, ZC3H7A, FERMT2, HSPH1, KRT6B, NUP188, CNTN2, S100A9, CEP55, KPNA1, CWC27, MACROH2A1, HSP90AA1, IFT122, GSS, TRIM68, TNS1, ZC3H13, KRT14, MYO1B, TRIM50, FXYD7, GSE1, DDX56, NME7, PDCD6IP, TNXB, PABPC1L, CAMK2D, AGBL2, SEPTIN11, EHD1, CIROZ, KRT16, VPS50, GRIN2B, DOCK9, NUP205, SEPTIN8, MEGF6, MAP3K6, SLC16A2, DENND4A, PCBP3, TACC2, CADPS, LRRC70, PLCG2, AKAP13, QDPR, DHX40, MTERF2, GRAMD4, FANCA, LAIR2, P4HA1, TRPM1, CNOT10, KIF5B, NIPSNAP3A, CEP128, HRNR, MEGF9, PRR12, ITGA6, ARRB1, IQSEC2, FABP4, COL20A1, HDAC6, RIPOR1, NPR1, FAT3, PTPRN2, LRRC28, CDON, EEF1A1, FMO2, HADHB, CDC42BPB, ESRP2, MADD, AK5, FGFR4, OR13C3, NOL6, SRRM1, RETSAT, ADD2, ZNF267, MYH14, SYT5, DDX6, CXXC1, SMS, CTDSPL, BANF1, AGPS, HADH, C2CD2, ATP2A2, GDE1, SON, SFXN3, DDX19A, TRRAP, ZNF318, HTR2C, NLRP11, SACS, AJM1, TMEM140, MEGF8, POTEE, CARD14, TRPM3, OR1A1, CYP3A4, ERMP1, USP32, TSPAN5, PDE4DIP, PRSS2, ZBTB48, ZNF540, BTAF1, DBX2, COL9A1, SLC38A10, DNAH2, APOB
Column: 40478_2018_563_MOESM2_ESM.docx-0-Gene_ID
Caption: protein pellet fractions with a total of 561 proteins detected in the supernatant and 18**2**  Table S2. Proteins identified in the pellet with increased expression in the presubiculum compared to the entorhinal cortex in Alzheimer’s disease post-mortem brain tissue. (DOCX 38 kb)

Genes (138): LRBA, NOTCH2, ACACA, GPR61, ABCC8, HSPA9, FARP2, CD9, PRDM1, ACAA2, STK36, C20orf96, TAS2R7, CAMKV, LMAN2, ARHGEF40, XRCC5, PLP1, MYDGF, PEBP1, GRN, AAK1, PPP2R2A, SLC52A1, MYO5A, ADGB, VPS13A, LRIG1, INTS8, APC, SLC25A5, SLC3A2, KPNA7, ETFA, VAT1, PCNT, PFN2, ERBB2, SCAMP1, PSG7, NRBF2, EIF4G2, P2RX7, KRT2, TLR8, UTF1, CADM3, HACD3, PAIP2B, SLIT3, CYTIP, DPYSL4, ACAA1, VAPB, WDFY4, REST, PTPRZ1, ATP2A1, VCAN, FTO, AHNAK, DHX9, NCOA6, MAST4, ENO2, AS3MT, TNC, TAS2R43, PCNX2, CEP295, TFRC, PAM, CCDC150, CCT8, ITSN2, CASD1, MDH2, GDPD5, DCD, SLC45A2, E2F8, ANKFY1, CACNA2D1, ACCS, SLC6A1, EEF1A2, COX7A2L, FOXP2, CNGA4, PIGG, MPI, PANK4, PBRM1, CC2D2A, DSG1, ACSF2, POLQ, SMARCAD1, KIF1A, DOLPP1, LMNB1, TESMIN, ATP2B1, RHOG, C19orf12, ACLY, DCTN2, CLTCL1, ADAMTS15, ALB, IQSEC1, ENO3, NUP160, AFG2A, AP2B1, GPI, VPS41, AMBP, KRT6A, KRT1, PPP4R2, SEMA3B, HID1, FASTKD4, BRF1, ADAM10, MCCC1, VEZF1, TLN2, HAPLN2, ALDOC, STK3, IL17RB, NRXN1, KMT2C, RAP1A, AIMP2, ZZEF1
Column: 40478_2018_563_MOESM2_ESM.docx-0-Gene_ID_1

Genes (301): TSR1, TRIM28, NPTXR, HEPACAM, ANXA7, RAB3C, PSMC2, CNTRL, PRDX2, P4HB, HSD17B12, HYOU1, NEFH, PGAM1, ARF5, MAPRE3, BAZ1A, DNAJB6, RPS6KA1, GSTM3, NAPB, RFX7, HSP90B1, CRNKL1, PGRMC1, USP14, TOMM70, DBN1, CSRP1, SND1, GNAI1, IFT172, ANXA6, HMGCR, SKP1, PALS1, ACTR1A, COL6A2, PPP2CA, GNAQ, DPYSL3, TRIM2, ATXN10, UTY, RPS8, FMN1, ADGRV1, PSMC5, DTNB, LAP3, TMT1A, H4C1, HSPA12B, KPNB1, ETHE1, SAMM50, MAOA, SH3PXD2A, NCALD, IPO5, NEFL, GPD2, HPCA, CAMK2G, SV2A, PCCB, ROCK2, TRPC4, ARF4, ADAMTS17, GGT5, GAK, RDH14, PSAT1, EIF5, SLC6A17, MSRA, NAP1L1, ANKS1B, HARS1, RUVBL1, SCRN1, MAP2K1, COL6A3, UBA1, DDX39B, DDX17, GANAB, PSD, TUBA8, NAMPT, GRB2, PRKAR2B, FBF1, AK1, RAN, ENDOD1, ACAD8, EIF4A2, LRRK1, MACF1, GCNT4, RPL30, COX7A2, PPFIBP2, AHCYL1, RPL11, PRKAR1A, GET3, ACACB, GSN, PYGB, OGDHL, PPFIA2, CD200, CDS2, HDLBP, PCYT2, VAMP3, PON2, MYO18A, FMNL2, LGALS3, EEF1G, ATP5PB, NDUFA9, SPTBN1, RAB7A, CKB, PIKFYVE, GNAI2, WDR37, USP5, LTA4H, CDH2, HNRNPDL, HAPLN1, CANX, ARF3, CCT3, DES, CDC42BPA, TRPV4, PDIA3, SORT1, LRP1B, PRDX6, KIF5C, USP9X, EEF1D, PC, CDC50A, PIN1, DMXL2, BRCA2, DYRK1A, HNRNPH1, SEPTIN1, TUBB8, TPT1, OXCT1, TSN, PPP1R7, MED6, THBS2, IDH3B, YME1L1, ACADM, LMCD1, EXOC8, RAB8B, USP44, RALA, IQGAP2, KBTBD11, PFKP, CDK5, MTHFD1, STXBP5, DLD, ME1, CACYBP, DCLK1, DAPK1, HNRNPL, PHB2, SLC17A7, MAP3K3, RAB2A, CYFIP1, CTNND2, ACTR2, NYAP1, SUGT1, TTC28, TUBA1C, NCAM2, MAPK3, UCHL1, SKIC3, RPL7A, TNRC18, RTN1, CLIP1, HACL2, COPS4, RABGAP1, VDAC1, ZBED2, BRMS1, TRIP12, CALML3, CAPZA2, CSTB, CADPS2, LTBP4, NBAS, PRMT1, COPS2, HERC5, PRKRA, EIF3L, CBR1, HSP90AB1, HNRNPA2B1, CD81, AP1B1, HBD, MMUT, HNRNPU, GFAP, ACTN1, CALR, ESD, PREPL, PCMT1, NAP1L4, SMARCA4, RAB1A, NAPA, PNPO, XRCC6, PPFIA3, SPG11, MS4A14, SORD, TLR10, PYGM, KIF3B, GJC2, ADD3, LRRC37B, OTUB1, KPNA3, GRSF1, RPN1, ATP1A4, CCNE2, PABPC1, RPL18, SLC23A1, HSPA1L, EIPR1, PLCB1, CMAS, RPS2, SLC8A2, ADAR, NCOR1, SEPTIN3, EHD3, CHCHD3, STIP1, SLC1A3, FHAD1, HBB, ATP8A1, EZR, ERP44, UBA6, VAMP2, HSP90AA1, DLG3, H2BC11, TF, LAMC1, LMNB2, SYNM, SNX2, HSPB1, PFKM, INA, PAICS, MAOB, HSD17B10, NDUFA13, ATP6V1E1, CUL3, PTK2, TBC1D15, PFKFB2
Column: 40478_2018_563_MOESM4_ESM.docx-0-Fold_change_1
Caption: protein pellet fractions with a total of 561 proteins detected in the supernatant and 182**4**  Table S4. Proteins identified in the pellet with decreased expression in the presubiculum compared to the entorhinal cortex in Alzheimer’s disease post-mortem brain tissue. (DOCX 86 kb)

Genes (284): VCL, EPB41L2, ASAH1, MYH3, SYNE1, KPNA3, SMC4, ASTE1, CCT6A, SYP, TPM3, OXR1, GNA11, ARHGAP44, AGAP3, STAU2, SYN2, PSMC1, ERBB3, YWHAB, FRY, NEXMIF, GSTM3, CLU, CFL1, DLG4, NCEH1, WDR17, ANK2, SFXN1, MTCL3, TCP1, DBT, ECHS1, KIF5A, NDUFV1, GSTO1, GSTK1, PHYHIPL, ARHGDIA, MAOB, ATP6V1A, GPX4, RPL27, ACTR3B, STRAP, FAM184A, CLVS1, ABHD5, TPT1, NSF, SYNGAP1, PTPA, CAMK2B, PDE2A, POLG, ITSN1, FSCN1, DYNC1LI2, PRKCB, SLC1A4, NAP1L1, RUVBL1, SYNJ1, SLC25A4, MAPK1, PAFAH1B1, DARS1, H2AZ2, DOCK7, CDC37, NDUFS2, PAFAH1B3, PLCD1, GSTM4, ANKHD1, NPHP4, UBA52, HDAC10, YWHAQ, GNG12, GNB1, NHERF1, NUMA1, HARS1, RPL18A, NCAN, STRC, SEPTIN3, ME2, BLVRB, CACUL1, DNAAF8, RAP1GDS1, F8, GNG2, FOLH1, FGG, DPYSL3, PDIA3, OSBPL8, NOMO1, G6PD, TRIM36, C4A, TUFM, CSDE1, CALML3, IL6ST, YLPM1, LLGL1, KLHL21, SUCLG2, PDXK, NDUFS8, ADD1, ARPC3, PGK1, DNAJC13, TMEM94, STX1A, PFKM, ACOX3, RPS9, PRKACB, SEC22B, GRSF1, PHF1, MPDZ, SLC12A7, EIF4H, HNRNPCL2, DDX1, PRDX5, PLPP3, PSMC3, UGDH, RNH1, PPFIBP1, TBCB, GLUL, GFAP, ARHGAP35, PBXIP1, TTLL6, KCTD12, BASP1, WNK2, COL12A1, TAC4, MYL12A, GNB3, VIT, LRRK2, TJP2, GMFB, MYO9A, CALM2, CAND1, RPL9, PADI2, LYST, DEPTOR, ARHGAP1, CCT2, PGM3, SYN1, TBCD, APOO, MYL6, DHX32, PDK2, ARFIP2, LMNA, NUCLEOLIN, CYFIP2, GNAZ, RUFY3, GLI2, AKR7A2, PDHA1, TUBB4A, EP400, ENO1, HGF, ANXA1, LMO7, MEPE, NDUFB10, PPP2CB, BRCA2, RPL10A, TPPP, KCNMA1, PIP4K2B, PITPNB, MLC1, SPG7, AKR1A1, YWHAG, LAMB2, ABTB1, CASK, ASAP1, NYAP1, ATP6V1C1, AP2A2, TPM4, PRG4, BCAN, PFKL, KYAT3, ASXL3, ATP2C1, ETFDH, ABCB8, HNRNPH1, PPP2R1A, YWHAE, SAMM50, ACTC1, CEP135, CYCS, COPB1, SDHA, IFT74, ALDH1A1, MYH7B, CPNE5, ATP6V1H, CTPS2, VPS35, CLIC4, CFL2, GNAS, PCBP1, DUSP3, PRKCA, PTPRE, SPAG9, SMCHD1, RTN4, DRC2, TMEM116, DNM1, CA2, PTGES3, HNRNPA3, CEP290, RAB14, TAGLN3, DHX34, GJA1, CRIP2, FMN1, PPIA, MT-CO2, SH3GL2, DGLUCY, CRKL, CCT7, FRMD4B, CLIP1, NRCAM, SLC25A6, CCP110, ATP1B1, PIP4K2A, DNM2, MCTP1, IDH2, HDHD2, SEPTIN4, NIPSNAP1, UTRN, NDUFS3, RGS7, IDH3A, ARF6, PRKAR1A, COPB2, CAPZB, SPTBN4, PSAP
Column: 40478_2018_563_MOESM4_ESM.docx-0-Fold_change_4

Genes (66): CLPB, PLP1, USP10, PIGT, TRA, AZGP1, GLUD1, TGM4, TPPP, NWD1, CRMP1, TUBA4A, PLXND1, GPR162, LDHA, TERF2, HSPD1, SCRN1, CNP, DDAH1, KPRP, TUBA1C, ABCA8, GDI1, SLC24A3, SYTL1, ACO2, RAB1A, VN1R1, DSC1, KRT80, MBP, USP35, CCDC88C, UBE3A, ZFP30, CDON, GAPDH, TUBA3C, NXPH3, TTC27, BPTF, ADGRG3, EPB41L3, SMARCA2, CACNA1C, BCS1L, RAC2, ZSCAN5A, SLC40A1, MADD, ACTL7A, CCR9, ATP6V1A, TASP1, ACTN3, ARSL, APBB2, TUBB1, SATB1, GSN, INPP5D, INTU, ATP6V1B2, GNAI2, IPO5
Column: 40478_2018_563_MOESM1_ESM.docx-0-Gene_ID
Caption: analysed as soluble protein supernatant and insoluble protein pellet fractions with a total of 56**1**  Table S1. Proteins identified in supernatant with increased expression in the presubiculum compared to the entorhinal cortex in Alzheimer’s disease post-mortem brain tissue. (DOCX 24 kb)

Genes (36): JUP, ARHGDIA, ABCB4, KRT15, CD9, RYR1, MOG, GNAO1, TRIM65, ENO2, STX1B, CAMK2A, ANXA6, KRT12, PRSS1, EIF4G1, COL6A3, DENND1C, TSPAN5, CLIP2, SIPA1L1, GYPA, RERE, TTC3, FCGRT, EPN3, STXBP1, UQCRC2, DSG1, ATP1A1, ATXN2L, KRT2, TRAP1, GLUD2, HSPA8, CAP2
Column: 40478_2018_563_MOESM1_ESM.docx-0-Gene_ID_1

Genes (64): CALML3, IL6R, CALML5, PGAM1, SLC45A2, OTUB1, KIAA1755, SERPINB5, MAP2, ATP2B1, VCAN, EIF2AK4, S100A8, DNAH10, YTHDC2, UMPS, SLC12A9, CDK5RAP2, IPO7, PSMA2, DNALI1, CALM2, PANK2, COL6A6, BET1, CNOT1, POLG2, HSPB1, DNM3, SLC30A8, GFAP, S100A7, ADGRE2, HSPA9, S100A9, MXRA8, SNAP25, INTS11, SLC6A17, NRXN3, DOCK2, MMP8, OR52M1, MTFR1, OR2A2, ARL8A, MAPT, LUZP4, SMARCA4, PSAP, MYL11, CSTB, ARHGAP44, CYP4F12, PLA2G4F, PRDX3, LGALS7, TANC2, GALNTL6, TOMM40, S100A11, PHYKPL, PHETA1, ANKRD44
Column: 40478_2018_563_MOESM3_ESM.docx-0-Gene_ID
Caption: supernatant and 1824 proteins in the pellet. Some proteins were detected in both fractions (**3**)  Table S3. Proteins identified in supernatant with decreased expression in the presubiculum compared to the entorhinal cortex in Alzheimer’s disease post-mortem brain tissue. (DOCX 24 kb)

Genes (52): HSF4, FNDC3A, ZNF532, CKMT2, SH3GL2, SLCO3A1, ALDOA, HBA1, RTN4, HADH, CFAP52, GLMP, ATP5F1B, CDH17, ROBO1, YWHAH, TBC1D1, SRP72, PLEKHG3, TGM5, PKM, WDR81, ABCD4, XK, NBEAL1, LRIG1, FHAD1, FABP4, PHB1, PPP2R2A, GTF3C2, MDH2, ASPSCR1, HSPA5, OCLN, SYP, GPR26, COMP, GSE1, DCP1B, ACTN1, HMCN2, TMEM260, NOMO3, FABP5, PPP2R1B, USP25, SLC6A15, CKB, FMN1, PCDHGA2, FBLN7
Column: 40478_2018_563_MOESM3_ESM.docx-0-Gene_ID_1

Paper: PMC6053705
